Gene lists read by software from the paper's tables and supplementary files (Rummagene). Names were converted to human gene symbols, whatever the organism studied; row order is not kept.

Genes (227): ACKR2, AGT, ARRB1, ARRB2, B2M, CBL, CCL1, CCL11, CCL13, CCL15, CCL16, CCL17, CCL18, CCL19, CCL2, CCL20, CCL21, CCL22, CCL24, CCL25, CCL26, CCL27, CCL3, CCL3L3, CCL4L1, CCL5, CCL7, CCL8, CCR1, CCR10, CCR2, CCR3, CCR5, CCR6, CCR7, CCR8, CCR9, CCRL2, CD247, CD274, CD28, CD3D, CD3E, CD3G, CD4, CD74, CD80, CD86, CSF2, CSF3, CSK, CTSA, CTSB, CTSC, CTSD, CTSE, CTSF, CTSH, CTSK, CTSL, CTSO, CTSS, CTSV, CX3CL1, CX3CR1, CXCL1, CXCL10, CXCL11, CXCL12, CXCL13, CXCL14, CXCL16, CXCL2, CXCL3, CXCL5, CXCL6, CXCL8, CXCL9, CXCR1, CXCR2, CXCR3, CXCR4, CXCR5, CXCR6, DPP4, EGFR, FOXP3, FPR1, FYB1, FYN, GNAI1, GNAI2, GNAI3, GNAO1, GNAQ, GNAZ, GNB1, GNG2, GRAP2, HCK, HLA-A, HLA-B, HLA-C, HLA-DMA, HLA-DMB, HLA-DOA, HLA-DOB, HLA-DPA1, HLA-DPB1, HLA-DQA1, HLA-DQA2, HLA-DQB1, HLA-DRA, HLA-DRB1, HLA-DRB5, HLA-E, HLA-F, HLA-G, ICAM1, IFNA1, IFNA10, IFNA14, IFNA16, IFNA17, IFNA2, IFNA21, IFNA4, IFNA5, IFNA7, IFNA8, IFNAR1, IFNAR2, IFNB1, IFNE, IFNG, IFNGR1, IFNGR2, IFNK, IFNL1, IFNL2, IFNL3, IFNLR1, IFNW1, IL10, IL10RA, IL10RB, IL12A, IL12B, IL12RB1, IL12RB2, IL13, IL15, IL18, IL1A, IL1B, IL1RN, IL2, IL20RA, IL22RA1, IL22RA2, IL23R, IL2RA, IL2RB, IL2RG, IL3RA, IL4, IL4R, IL5, IL6, IL6R, IL7R, INS, IRF1, IRF9, ITK, JAK1, JAK2, JAK3, JUN, LCK, LCP2, LGMN, LIF, LYN, MAP4K1, MMP9, PAG1, PDCD1, PDCD1LG2, PF4, PIK3CA, PIK3R1, PLCG1, PPBP, PRKCQ, PTAFR, PTPN1, PTPN11, PTPN22, PTPN6, PTPRC, PTPRJ, RAB7A, RGS1, SH3BP2, SHC1, SLA2, SOCS1, SOCS3, SRC, STAT1, STAT2, STAT3, STAT4, STAT5A, STAT5B, STAT6, TBX21, TLR7, TNF, TNFRSF1B, TYK2, VAV1, XCL1, XCL2, XCR1, ZAP70
Column: 42003_2024_5897_MOESM4_ESM.xlsx-SData3-Supplementary_Data_3_List_of_leading_target_genes_for_critical_Covid-19; 42003_2024_5897_MOESM5_ESM.xlsx-SData4-Supplementary_Data_4_Cross-disease_prioritisation_map_for_leading_target_genes

Genes (50): CSF2, CXCL1, CXCL12, CXCL2, CXCL3, CXCL5, CXCL6, CXCL8, CXCR2, CXCR4, GNAI2, GNAQ, GNB1, GNG2, IFNA17, IFNA2, IFNA21, IFNAR1, IFNAR2, IFNB1, IFNG, IFNGR1, IFNGR2, IFNK, IFNL1, IFNL2, IFNL3, IFNW1, IL10, IL10RA, IL10RB, IL13, IL2, IL4, IL6, IRF1, JAK1, JAK2, JAK3, PIK3CA, PLCB1, PLCG1, PPBP, PTPN11, PTPN6, STAT1, STAT2, STAT3, STAT6, TYK2
Column: 42003_2024_5897_MOESM8_ESM.xlsx-SData7-Supplementary_Data_7_List_of_pathway_crosstalk_genes_for_critical_Covid-19; 42003_2024_5897_MOESM10_ESM.xlsx-SData9-Supplementary_Data_9_Drug_index_identified_by_crosstalk-based_effect-by-removal_analysis

Paper: PMC10873402
